Paper: PMC8684308
Source: Rummagene, which extracts columns of genes from supplementary tables. Genes are given as human symbols even where the study used another organism, and not in the table's order.

Column: iovs-62-15-11.nxml--Gene
Caption: Real-time PCR was performed using primers specific for PLK1, CCNB1, CDK1, UBE2C, and CENPA (**Table**)  Real-Time PCR Was Performed Using Primers Specific for PLK1, CCNB1, CDK1, UBE2C, and CENPAPLK1CCNB1CDK1UBE2CCENPAGAPDH
Genes (6): CCNB1, CDK1, CENPA, GAPDH, PLK1, UBE2C
